Paper: PMC8086312 (part 2 of 2)
Source: Rummagene, which extracts columns of genes from supplementary tables. Genes are given as human symbols even where the study used another organism, and not in the table's order.

Column: 13073_2021_888_MOESM2_ESM.xlsx-LUSC-Unnamed_4
Genes (29): ACSL5 ACTL6A BDH1 DENND2C ECE2 EXOSC4 FBXO45 GMPS GPX2 MAFG MAP3K13 MOB2 MRPL47 NDUFB5 NFE2L2 PARL PCYT1A PDCL PFN2 PIGX PIR PNPLA8 POLR2H PRPF4 SIAH2 THOC3 TSPAN4 WDR53 ZNF639

Column: 13073_2021_888_MOESM2_ESM.xlsx-LUSC-Unnamed_5
Genes (23): ALDH1A3 ASB2 CXCL1 CXCL6 DENND2C EPHA2 EPS8L1 FABP5 GJB2 GJB3 GPR153 GPR87 HES2 HS3ST1 IL1RN LRG1 OTUB2 PDZK1IP1 PTK6 S100A8 SACK1A SERPINB3 TSPAN1

Column: 13073_2021_888_MOESM2_ESM.xlsx-LUSC-Unnamed_6
Genes (28): ATP2B1 CBX1 CDK5RAP2 CREB3L4 CTNNAL1 DHX40 EPCAM FANCC GABARAPL1 GCLC GSTM4 GTF3C4 KIAA1549 MAFG MEGF9 MYEF2 NCBP1 ODC1 PRPF4 PSIP1 RIT1 STARD7 STRBP TALDO1 TXNRD1 UGDH VSIG10 WASF1

Column: 13073_2021_888_MOESM2_ESM.xlsx-LUSC-Unnamed_7
Genes (29): ACVRL1 ADAM23 ANXA6 AQP3 CYP4F11 CYP4F3 DMRT2 EFHD2 ETS1 GCLC GSTM4 MAFG ME1 MRAP2 NTRK2 OSGIN1 PIR RIT1 SCN9A SLCO2A1 TGM2 TMEM116 TNFRSF1B TRPV2 TSPAN1 TSPAN4 TSPAN7 TXN TXNRD1

Column: 13073_2021_888_MOESM2_ESM.xlsx-LUSC-Unnamed_8
Genes (30): ACSL5 ACTR1A ADAM23 ADH7 AKR1C3 CAPZB CRIP2 CXXC5 CYP4F3 FAM107B FNBP1L GPSM3 KRT7 MRAS NECAP2 ODF2L OSGIN1 PCYT1A PDZD2 PHC2 PMEPA1 PTGR1 PTP4A2 SCN9A SDC4 SLC43A3 TMEM116 TMEM51 TRIM8 ZFAND2B

Column: 13073_2021_888_MOESM2_ESM.xlsx-LUAD-Unnamed_1
Genes (28): ANLN ATP2C2 BEND6 BTG2 C9orf152 CABLES1 CD109 CD274 CMTM3 CTHRC1 CYP4B1 DCBLD2 DSE FBXO32 FCGR1A FRAT1 NCS1 NTAN1 PDCD1LG2 PLAU RGS10 SLC48A1 SOX13 SPHK1 TESC TNFAIP6 TNFSF4 TPX2

Column: 13073_2021_888_MOESM2_ESM.xlsx-LUAD-Unnamed_2
Genes (32): C9orf152 CABLES1 CDCA5 CEP55 CIT CKAP2L DAPP1 ELAPOR1 FAM174B FBXO16 FRAT1 GJB1 GPRC5C GPT2 INMT KCNQ1 MACROD2 MAOA MDFIC MELK MTUS1 NEDD4L NOSTRIN PRKAB1 RAP1GAP RHOBTB2 SLC22A23 SLC48A1 SOX13 TOB1 TPX2 UBE2C

Column: 13073_2021_888_MOESM2_ESM.xlsx-LUAD-Unnamed_3
Genes (26): ADAMTS8 ANLN BIRC5 BUB1 CBX7 CTHRC1 FRAT1 HLF INMT LRRC3 MACROD2 NFIX PEX10 PLA2G4F PLLP PRG4 PRR11 RTN4RL1 SCN4B SCTR SOX13 SUSD2 TMPRSS2 TNXB TPX2 VIPR1

Column: 13073_2021_888_MOESM2_ESM.xlsx-LUAD-Unnamed_4
Genes (30): BIRC5 BUB1 CDK1 CDKN3 CENPA CEP55 CKAP2L CMTM7 CRY2 DLGAP5 EXO1 KIF11 KIF2C KIF4A KPNA2 MAML2 MCM10 MELK MFAP4 NEK2 NUF2 PCTP PIAS4 PLA2G4F PRC1 RACGAP1 SETD1A TEF TPX2 UBE2C

Column: 13073_2021_888_MOESM2_ESM.xlsx-LUAD-Unnamed_5
Genes (29): ABCB6 BMP6 C2CD4D CABYR CARD14 CBX7 CD274 ENO3 FGA FGB FGL1 FURIN GPT2 HSPD1 LRRC3 MFAP4 PBK PID1 PIR PLLP PRC1 S100P SLC16A14 SLC48A1 TACC2 TEF THPO TTYH2 VAX2

Column: 13073_2021_888_MOESM2_ESM.xlsx-LUAD-Unnamed_6
Genes (28): ARHGAP20 ATP10A BMP6 C2CD4D CABYR CASP1 CIITA CPLX2 DAPP1 DPYD EMP1 ENO3 FAS FGA HAL HGD HLA-DMB HLA-DRB1 HPGDS ITGB2 MAML2 MCM10 MDFIC MPZL2 PBK PER3 THPO TLR2

Column: 13073_2021_888_MOESM2_ESM.xlsx-LGG-Unnamed_1
Genes (30): ALDH5A1 ASTN1 BCL7A CCR5 CD3D CDK5R1 CRTC1 CSPG5 DPP6 DSCAM FAM20A FPR2 GPR65 GPRC5A GZMK IL1R1 KLHL23 LY96 MMP19 MYO1G PODXL2 PRSS23 RAB27A SEZ6L SNX20 SRGAP3 TNFAIP8 TREM1 TYMP ZDHHC22

Column: 13073_2021_888_MOESM2_ESM.xlsx-LGG-Unnamed_2
Genes (31): ARHGAP17 B3GALT2 BCL7A BRSK2 CABLES2 CAD CARD10 CASKIN1 CDK5R1 CRTC1 ELAC1 ELAVL3 GMIP HCN1 IFNAR2 KLHL23 MEIS1 MGAT4A PARS2 PLEKHO1 PRR18 RBP4 SERPING1 SLC6A7 SOX15 TBR1 TCN2 TDP1 THBS1 TMEM127 ZDHHC22

Column: 13073_2021_888_MOESM2_ESM.xlsx-LGG-Unnamed_3
Genes (24): BCL7A BMP2 CTTNBP2 CYB561 DSCAM DYNLT3 FAM110B FERMT1 GPR173 JPH4 MACROH2A2 MAML2 NCEH1 PHF21A RCOR2 SHD SLCO5A1 SNAP91 TDP1 TMCC1 TMEFF2 USP49 ZDHHC22 ZNF74

Column: 13073_2021_888_MOESM2_ESM.xlsx-LGG-Unnamed_4
Genes (26): BHLHE40 C1orf115 CAMKK1 CHN1 CNNM2 CYB561 DUSP12 HOPX IFNAR2 INTS9 KCNAB2 KIAA0513 KLHL26 MBOAT7 NAPB NCEH1 NIPAL2 NUBP1 OCIAD2 PPP3R1 RALB RGS14 SIPA1L1 SSX2IP SYNPO UGP2

Column: 13073_2021_888_MOESM2_ESM.xlsx-LGG-Unnamed_5
Genes (29): ACSS3 ARAP3 CMYA5 CSNK1E CYB561 DYNLT3 FBXO17 HNRNPH3 HS3ST3B1 IGFBP2 MACROH2A2 MEIS1 MEOX2 NPNT OCIAD2 OTX1 PDGFA PDPN PIPOX PTGFRN RHOJ SH2D4A SHOX2 SHROOM3 SLC2A10 SYNPO TMEM150C USP49 WIPF3

Column: 13073_2021_888_MOESM2_ESM.xlsx-LGG-Unnamed_6
Genes (29): ACTR1A ASB13 ATP6V1G2 COX15 DNM3 EMP3 GALNT13 GNAI1 HS3ST3B1 IGFBP2 JPH4 KIAA0513 MAGEH1 MEOX2 MXI1 NALCN PCBP3 PLCB1 PSMC3 RAB18 REPS2 SAR1A SH3GL2 SHOX2 TLCD5 TMED4 TMEFF2 TSTD1 WDR37

Column: 13073_2021_888_MOESM2_ESM.xlsx-LGG-Unnamed_7
Genes (32): ADSL BCL7A C1orf115 CAMKK1 CCK CHN1 CHST11 DOC2A DSCAM DUSP12 ERICH1 FCHSD2 GDA GMIP GPR173 HNRNPH3 KCNAB2 KIAA0319 KIAA0513 KIF13A MAL2 NAPB PACSIN1 PATZ1 PPP3R1 SLC12A5 SULT4A1 SV2B SYNPR TCN2 VSNL1 ZNF74

Column: 13073_2021_888_MOESM2_ESM.xlsx-LGG-Unnamed_8
Genes (29): APH1A BAZ1A BLMH C1orf115 CCK CDC42SE1 CPNE6 DVL2 EIF4EBP1 GDA HNRNPAB IFNAR2 KCNAB2 KIAA0319 KIAA0513 LIMA1 MIDN NAPB NKIRAS2 NUBP1 NUP188 PACSIN1 RNF114 SLC12A5 SULT4A1 SV2B SYNPR USP7 VSNL1

Column: 13073_2021_888_MOESM2_ESM.xlsx-KIRC-Unnamed_1
Genes (20): ACP3 AQP2 ATP6V0A4 ATP6V0D2 DMRT2 EGLN3 FAM3B FXYD4 GGT6 KNG1 MUC15 PIK3C2G PLA2G4F PRRG2 SCARB1 SLC26A7 SLC4A1 TMEM213 TMPRSS2 TRPV6

Column: 13073_2021_888_MOESM2_ESM.xlsx-KIRC-Unnamed_2
Genes (27): CLDN10 COL23A1 COXFA4L2 EGLN3 ENO2 ENPP3 IGFBP3 IKBIP LCAT NETO2 NNMT NUDT13 PABPC4L POFUT4 RAPGEF6 SAP30 SCARB1 SEMA5B SIGLEC10 SLC15A4 SLC16A3 SLC1A4 SPAG4 STC2 TRDMT1 TRIM35 ZNF395

Column: 13073_2021_888_MOESM2_ESM.xlsx-KIRC-Unnamed_3
Genes (25): ADAM12 ADAM19 ADAMTS12 ARL4C ATN1 BCAT1 CALU CD276 CLCN5 COL11A1 CTHRC1 ECM1 FAP FBF1 IL2RA MIOX MMP9 OLFML2B PLAUR PODNL1 RUNX1 SEC24D STEAP3 TMEM171 TRAM2

Column: 13073_2021_888_MOESM2_ESM.xlsx-KIRC-Unnamed_4
Genes (36): ACAA2 ACADL AFTPH C16orf86 CDK4 CHD6 CLCN5 CRY2 EFNA4 ETFDH FAAH GTF2H4 IMPA2 LOXL2 MIOX MMGT1 PDZK1 PEBP1 PECR PKHD1 PODNL1 PRKAB1 PTH2R RAB17 RAPGEF2 RIOK3 RIT1 SHMT1 SIGLEC10 SPRYD4 TMEM125 TMEM171 TOLLIP TRPM3 YJU2B ZBTB48

Column: 13073_2021_888_MOESM2_ESM.xlsx-KIRC-Unnamed_5
Genes (29): ARHGAP42 ATP11A BCL2 CRY2 DIP2B DIRAS2 ETFDH EXOC8 GFPT2 HOOK1 ITGA6 LYSMD3 MICAL3 NUP160 OSBPL1A PABPC4L PDGFD PFDN5 PRUNE2 RAB3IP RAVER2 RIT1 SEC13 SGCB SLC1A4 SPATA18 TMCC3 TOLLIP ZXDA

Column: 13073_2021_888_MOESM2_ESM.xlsx-KIRC-Unnamed_6
Genes (29): ARPC4 ATP11A BANF1 BBLN CCDC85A COPZ1 GAPVD1 GNG5 GTF3A LSM4 MPV17L2 NDUFA3 NDUFS8 OAZ1 ORAI3 OST4 PNKD PPIA PPP1R14B PSMB4 SEC13 SLC25A39 SNRPD2 SS18L2 TMEM147 TMEM219 TXNDC17 UQCRQ ZNHIT1

Column: 13073_2021_888_MOESM2_ESM.xlsx-KIRC-Unnamed_7
Genes (27): AGER C1orf122 C6orf62 CCDC57 CCNL2 CDK5RAP3 CENATAC CENPT CTPS2 FAM193B GIGYF1 GSPT2 HLCS KCTD21 KIFC2 LCAT NMD3 PCYT1A SLC61A1 SNRNP70 SRP9 TRDMT1 TRMT1 TUBGCP6 YJU2B ZNF276 ZNF692

Column: 13073_2021_888_MOESM2_ESM.xlsx-KIRC-Unnamed_8
Genes (30): AGER ATP6AP2 CDK11A CDK4 CDK5RAP3 CHKB CHTF8 COPS4 COPZ1 FAM193B GNG12 GPN3 GPS2 HECTD1 IARS2 KIFC2 LCAT MAGT1 MMADHC MMGT1 MORF4L1 POP4 SLC31A1 SMPD1 SNRNP70 SPTY2D1 STRAP TSN TUBGCP6 YWHAQ

Column: 13073_2021_888_MOESM2_ESM.xlsx-KIRC-Unnamed_9
Genes (24): APRT ATOX1 BRPF1 COPZ1 CRB3 FAM174C GRB2 JMJD4 LSM4 MRPL17 MRPL51 MRPS34 MTX1 NDUFC1 NHP2 ORAI3 POP4 PRELID1 PSENEN PSMB4 TIMM8B TMEM208 TRAM2 TXNDC17

Column: 13073_2021_888_MOESM2_ESM.xlsx-KIRC-Unnamed_10
Genes (24): ANKRD17 ARID1A ARID1B ASAP2 ATG2B CHD6 DICER1 HERC1 HIPK1 JMJD4 KIDINS220 MACF1 NEK9 NR2C2 ORAI3 PRDM2 RAD54L2 SON TAF1 TANC1 UBR5 ZFHX3 ZNF445 ZNF609

Column: 13073_2021_888_MOESM2_ESM.xlsx-HNSC-Unnamed_1
Genes (27): AGFG2 ASPA CGNL1 CLEC3B COBL CRISP3 CYP4B1 DLG2 ETFDH FAM107A FAM3D FOXM1 GPD1L LOXL2 MYBL2 NDRG2 NRG2 NUCB2 OLFML3 PLBD2 PLIN4 RORC SELENBP1 SH3BGRL2 SNED1 TGFB1 TTYH3

Column: 13073_2021_888_MOESM2_ESM.xlsx-HNSC-Unnamed_2
Genes (32): ADAM12 ADAMTS2 ARHGEF10L ARTN ASPN BLNK BMP1 CEP55 COL4A1 ELF4 FOXM1 LAMC2 LASP1 LOXL2 MFAP2 MTBP MYBL2 NID2 NOX4 P4HA3 PLBD2 PLCG1 PLEKHG6 PLK1 POSTN PTK7 SERPINH1 SNED1 TGFB1 TPX2 TRAM2 TTYH3

Column: 13073_2021_888_MOESM2_ESM.xlsx-HNSC-Unnamed_3
Genes (20): ARHGAP26 BRME1 C3orf70 CEP70 CYP4X1 FOXA1 FOXRED2 HMSD IKZF3 ILDR1 MAP1LC3B MEI1 PIK3R3 SACK1E SYCP2 SYNGR3 TXNDC16 YBX2 ZFR2 ZNF541

Column: 13073_2021_888_MOESM2_ESM.xlsx-HNSC-Unnamed_4
Genes (33): AMIGO2 ANO10 AREG CDH13 CDKN2C CMTM3 DACT1 EREG FBLIM1 FBXW9 FHL2 FSTL3 GLT8D2 GOLGA7B GPC6 HTR7 MFAP5 NT5E OSGIN1 PAQR5 PDGFC PODNL1 PRR5 PRSS23 SH2D5 SNX24 SPON2 TERF2IP UBTD1 USP10 USP2 VEGFC VPS33B

Column: 13073_2021_888_MOESM2_ESM.xlsx-HNSC-Unnamed_5
Genes (30): ARHGEF10L ARPC4 ASNS ATP2B1 B4GALNT4 CYP4F11 CYP4F3 DUSP9 EPCAM FAM20A FREM2 GLI1 GLI2 HLA-E IKZF3 MRAP2 NACC2 OSGIN1 PANX2 PYCR2 RIT1 SCN9A SLC29A4 SLCO3A1 TMEM116 TMEM158 UGT1A6 UTP3 VEGFC ZFYVE16

Column: 13073_2021_888_MOESM2_ESM.xlsx-HNSC-Unnamed_6
Genes (28): APOL3 ARHGDIB ARHGEF10L ARRB1 BLNK CACNA1B CASP4 CCDC69 CD47 CST3 DOCK8 GLI2 HEY1 IL4R NECAP2 NTRK2 PLEKHA2 PLEKHG6 PYCR2 RAP1A SAMHD1 SATB1 SLAMF7 SLC29A4 TMEM50A TMEM51 UBA7 VPS37D

Column: 13073_2021_888_MOESM2_ESM.xlsx-HNSC-Unnamed_7
Genes (23): ADAM12 ADAMTS2 ANGPTL2 ASPN CMTM3 DACT1 EMILIN1 FAP GLT8D2 GPC6 NID2 OLFML2B OLFML3 PCOLCE PDIK1L POSTN RANBP10 SERPINH1 SHPRH TGFB3 TMEM134 TNFAIP6 VCAN

Column: 13073_2021_888_MOESM2_ESM.xlsx-HNSC-Unnamed_8
Genes (26): BSPRY CD9 CDH1 CLDN4 CRB3 ECM2 ELF3 ERBB3 FAP FBXW9 GLTP HECA KLF4 LLGL2 MAPK13 MKKS NHERF1 NID2 OLFML3 PLEKHH3 RAB25 RAPGEFL1 RDH13 STAP2 TACSTD2 TNFAIP6

Column: 13073_2021_888_MOESM2_ESM.xlsx-HNSC-Unnamed_9
Genes (29): CASP14 CCDC61 CDSN CGNL1 CYP26B1 F2RL1 FAM171A1 FAM89A FBLIM1 FLRT3 GALNT6 GGA2 GOLGA7B GPD1L GPRIN1 HTR7 NDRG2 NIPAL4 P4HTM PAQR5 POU3F1 PSD3 RBBP4 RGS20 SH2D5 SH3BGRL2 SLC6A11 TRPV3 TSPAN10

Column: 13073_2021_888_MOESM2_ESM.xlsx-HNSC-Unnamed_10
Genes (27): APLF ARHGAP24 CACNA2D1 CDSN CEP68 CLU EPS8 GOLGA7B GPRC5B IGFBP5 LTBP3 MCF2L MDFI NIPAL4 NTRK2 P4HTM PBX1 PKN1 POU3F1 PTPRS SH2D5 SPTLC3 TFAP2A TRIM2 TTC28 USP2 ZDHHC2

Column: 13073_2021_888_MOESM2_ESM.xlsx-ESCA-Unnamed_1; 13073_2021_888_MOESM2_ESM.xlsx-ESCA-Unnamed_3
Genes (19): CGN CHDH CLMN EPS8L3 GPR35 HNF1A HNF4A ICA1 LGALS4 MUC13 PLEKHA6 PRR15L RHPN2 SEMA4G SLC44A4 TMC5 TSPAN8 USH1C VIL1

Column: 13073_2021_888_MOESM2_ESM.xlsx-ESCA-Unnamed_2; 13073_2021_888_MOESM2_ESM.xlsx-ESCA-Unnamed_4
Genes (22): ARHGEF4 ARL4D BNIP3 CD68 EFS GLI3 GPR87 IGSF3 LPAR3 MACROH2A2 MCC PARD6G PHLDA3 RAB9B RNF217 S1PR5 SNAI2 SOX15 ST6GALNAC2 TFAP2C TP63 ZNF536

Column: 13073_2021_888_MOESM2_ESM.xlsx-COAD_READ-Unnamed_1
Genes (20): ABCA8 BMP3 CA7 CADM3 CLEC3B FAM107A GCNT2 GFRA2 GLP2R GREM2 MAMDC2 OTOP2 SCARA5 SCGN SCN9A SPIB STMN2 TMEM100 TMIGD1 TNXB

Column: 13073_2021_888_MOESM2_ESM.xlsx-COAD_READ-Unnamed_2
Genes (27): ADAM12 ADAMTS2 BICD1 BYSL CDH3 CLDN1 DDX31 DTNB ETV4 EXOSC2 FTSJ1 GDPD5 GTF2IRD1 KAT2A KRT80 MOCS3 NPEPL1 POLR1C RUVBL1 SLC11A1 SLCO4A1 SPHK1 TEAD4 TRIP13 URB2 ZC3HAV1L ZNF142

Column: 13073_2021_888_MOESM2_ESM.xlsx-COAD_READ-Unnamed_3
Genes (25): ABHD3 ANO9 ASCL2 ASXL1 CD69 CDK5RAP1 DDX27 GDPD5 GNG4 KRT23 MOCS3 NPEPL1 PIGU PLAGL2 PNMA2 POFUT1 PSMG2 SLC5A6 TGIF2 TOMM34 YTHDF1 ZC3HAV1L ZFTA ZSWIM1 ZSWIM3

Column: 13073_2021_888_MOESM2_ESM.xlsx-COAD_READ-Unnamed_4
Genes (32): ABAT ABHD3 AGR3 BLVRA FAM114A1 FSCN1 GNG4 GPNMB HLA-DMB HNRNPL ICAM1 IFI16 ISG20 KCTD12 LACTB LGMN LMO4 PDE4D PIGU PPP4R1 PSMA5 PTAFR RAB27B SAMD9L SCYL2 TH TNFAIP8 TRIB2 TRIM69 UBE2J1 USO1 VAPA

Column: 13073_2021_888_MOESM2_ESM.xlsx-COAD_READ-Unnamed_5
Genes (29): ADAM12 ADAMTS2 C5AR1 CLEC3B CPNE1 FCGR2A FCGR3A FSCN1 HAPLN3 HAVCR2 HPSE ICAM1 IL1RN ISX ITGAX MSR1 NCF2 PIGU PRRX1 PTAFR SLC11A1 SPHK1 SPP1 TFAP2A TREM1 TREM2 TRIB2 ZSWIM1 ZSWIM3

Column: 13073_2021_888_MOESM2_ESM.xlsx-COAD_READ-Unnamed_6
Genes (29): ABAT ACE2 ADAMTS2 AIFM3 B3GNT8 CDX2 CEBPA CXCL14 CYP2B6 DAGLA FCGR1A FOXD2 IHH ISX ITGAM ITGAX NR1I2 PLA2G4F PLEKHG6 PPP1R14C PPP1R14D RAB32 SGK2 SLC11A1 SLC39A5 SPP1 TFAP2A TINAG VIPR1

Column: 13073_2021_888_MOESM2_ESM.xlsx-COAD_READ-Unnamed_7
Genes (28): AGMAT APOBEC1 ARPC5L CINP CYP39A1 DDX31 DPH5 DSG4 DUOXA2 ENC1 GALE HCN1 HEATR3 HEG1 HSD17B4 MECR MMAB MSR1 NOPCHAP1 OSCAR PDZK1IP1 QPCT RAB32 RNF183 SIRPA SLC11A1 SLC11A2 SMAGP

Column: 13073_2021_888_MOESM2_ESM.xlsx-COAD_READ-Unnamed_8
Genes (27): AEBP1 ANGPTL2 APBB1 AQP1 AXL C2CD4B CCDC8 DENND5A DIP2C EHD2 FBLN1 FBLN2 FBN1 FGFR1 GPNMB HEG1 IGFBP5 ITGAM PAPOLG RNF183 SIRPA TBC1D10A TIE1 TIMP2 TNC TNS1 VIM

Column: 13073_2021_888_MOESM2_ESM.xlsx-BRCA-Unnamed_1
Genes (23): ABCA10 ABCA9 ADAMTS5 ARHGAP20 ASPA BTNL9 CA4 CD300LG CLEC3B FXYD1 GIPC2 GLYAT HIF3A LRRN4CL LYVE1 MAMDC2 PAMR1 PYCR1 SCARA5 SLC2A4 SPRY2 TMEM220 TSLP

Column: 13073_2021_888_MOESM2_ESM.xlsx-BRCA-Unnamed_2
Genes (31): ASF1B AURKA CDK1 CDKN3 CENPF CKS2 COL10A1 FGD3 GNPAT HLTF INHBA INTS7 IQGAP3 KIF4A LMNB1 LMNB2 MMP11 NEK2 PAFAH1B3 PARN PSENEN PYCR1 SLC25A44 SLC35A2 SPC25 SPRY2 TACC3 TIMELESS TK1 TPX2 ZWINT

Column: 13073_2021_888_MOESM2_ESM.xlsx-BRCA-Unnamed_3
Genes (23): ABAT AGR3 CA12 DEGS2 ESR1 EVL FGD3 FOXA1 GATA3 KCNJ11 MAPT MLPH NAT1 P4HTM PIERCE1 RSPH1 SKP2 SLC44A4 SUSD3 THSD4 TLE3 TMC4 ZMYND10

Column: 13073_2021_888_MOESM2_ESM.xlsx-BRCA-Unnamed_4
Genes (31): AIF1L CENPN CENPW CRYAB CX3CL1 DSCC1 EGFR GRINA HNRNPD IFRD1 KARS1 KCMF1 LBR LPIN1 MCCC1 MICALL1 NIP7 ODC1 PDHA1 PGRMC1 PHGDH PIR PLCH1 PRKX PRR15 PSAT1 PTGES3 RGMA SPRY2 TTLL4 YBX1

Column: 13073_2021_888_MOESM2_ESM.xlsx-BRCA-Unnamed_5
Genes (27): AR BCL11A CA12 CDCA2 CDCA7 CDK1 CENPA CENPW FAM171A1 FOXC1 GJB3 IQGAP3 KCNK5 KIF4A MICALL1 MLPH MTHFD1L NEK2 PLCH1 PRR15 PSAT1 SCUBE2 SFT2D2 SKP2 SLC7A8 TBC1D9 THSD4

Column: 13073_2021_888_MOESM2_ESM.xlsx-BRCA-Unnamed_6
Genes (28): AGR2 AR BCL11A CA12 CDC25C CMBL FBP1 FOXA1 GMDS GPD1L GPR160 IL6ST INPP4B IVD KCNK5 KRT16 LBR MAGI1 MLPH MTHFD1L PRKX PRR15 REEP5 RGMA SFT2D2 SIDT1 SPDEF TTLL4

Column: 13073_2021_888_MOESM2_ESM.xlsx-BRCA-Unnamed_7
Genes (27): AURKA CCNE2 CDC25C CDC45 CDK1 CDKN3 CENPA CENPE CENPK DSCC1 DSN1 DTL EME1 ESPL1 FAM171A1 FOXC1 GINS1 HMMR MCM10 MICALL1 NEK2 PRR11 RACGAP1 SPC25 TPX2 UBE2T WDR76

Column: 13073_2021_888_MOESM2_ESM.xlsx-BRCA-Unnamed_8
Genes (26): ANXA3 AURKA BOC CDKN3 CENPK CHST3 CRYAB CX3CL1 EGFR EME1 FAM171A1 FBLIM1 FOXC1 GSTP1 ID4 IL34 PNRC1 RGMA RND3 SFRP1 SLC25A37 SPRY2 TCF7L1 TINAGL1 TRIM29 WWTR1

Column: 13073_2021_888_MOESM2_ESM.xlsx-BRCA-Unnamed_9
Genes (33): CADM3 CFI COL17A1 CRIPT CX3CL1 ETS2 FCER1A HIC1 IL3RA ITM2A LMAN2L LZTS1 MAMDC2 MYB NGFR PAMR1 PHOSPHO2 PIR PPM1F PRIM1 PTN RHOJ SERPINF2 SKP2 SLC22A5 SPRY2 SUOX TCF7 TMC4 TMEM106C TP63 TTC8 WWTR1

Column: 13073_2021_888_MOESM2_ESM.xlsx-BRCA-Unnamed_10
Genes (34): CADM3 CDON COG2 COL17A1 CYTL1 DARS2 DLK2 ERI2 EZH1 FAM20B HLTF INTS7 KLHL12 LIPG LYSMD1 LZTS1 NGFR PCCB PDGFA PEX19 PIGM PTN RBBP5 RHOJ SDHC SERPINF2 SLC25A44 SPRY2 STRBP TADA1 TESC TSNAX WDR19 ZNF664

Column: 13073_2021_888_MOESM2_ESM.xlsx-BRCA-Unnamed_11
Genes (30): ABCA12 ABCC2 CEACAM7 DAP3 DCAKD ESR1 EVL FA2H FGFR4 GRB7 KMO MFSD2A MPHOSPH6 NUDT8 OGT PGAP3 PMAIP1 PNMT SFT2D2 SIDT1 SLC12A1 SUSD3 TCAP TCF7L1 TDRD1 TLE3 TMBIM6 TMEM45B TMEM86A ZP2

Column: 13073_2021_888_MOESM2_ESM.xlsx-BRCA-Unnamed_12
Genes (30): ABCA12 ASB13 BCL2 C1orf226 CDON CEACAM7 DBNDD2 EDN3 ERBB2 EZH1 FGFR4 GRB7 GREB1 IGF1R IRS1 NTF4 PGAP3 PNMT PRR15 RARG RERG SCARB1 SLC12A1 SMAD4 SOX11 STC2 TCAP TFCP2L1 TMEM45B ZNF516

Column: 13073_2021_888_MOESM2_ESM.xlsx-single-cell_classifier-Unnamed_1
Genes (15): CARNS1 CNTN2 DBNDD2 ENPP2 ERMN KLK6 MAG MBP MOBP MOG OPALIN PLP1 PPP1R14A SPOCK3 TMEM144

Column: 13073_2021_888_MOESM2_ESM.xlsx-single-cell_classifier-Unnamed_2
Genes (19): ASTN2 EEF1G HLA-A HLA-B HLA-C HLA-E METTL21A ORAI2 ORC4 RPL11 RPL13 RPL41 RPL6 RPL8 RPS10 RPS8 TAPBP VIM ZFP36L1

Column: 13073_2021_888_MOESM2_ESM.xlsx-single-cell_classifier-Unnamed_3
Genes (15): CDKN2A CNR1 EGFR GADD45A GAP43 GFAP IGFBP2 KLHDC8A MRPS17 NES NMB PTPRZ1 SEC61G SOX9 TNC

Column: 13073_2021_888_MOESM2_ESM.xlsx-single-cell_classifier-Unnamed_4
Genes (15): ASTN2 CYP4V2 EIF4A1 MBOAT1 METTL21A NOL9 ODF2L OPHN1 ORC4 PRR11 RPS17 SHISA9 TMEM212 UGT8 WDFY3

Column: 13073_2021_888_MOESM2_ESM.xlsx-single-cell_classifier-Unnamed_5
Genes (15): DSCAM FXYD6 GALNT13 GPR17 IGSF21 LUZP2 MEGF11 NEU4 OLIG1 OPCML PCDH15 PDGFRA PDZD2 SMOC1 TNR

Column: 13073_2021_888_MOESM2_ESM.xlsx-single-cell_classifier-Unnamed_6
Genes (23): ABCC9 ALG6 CLIC1 HEATR6 IFITM2 IGDCC4 L2HGDH METTL21A POLH PRR11 RPL17 RPL26 RPL28 RPL39 RPL41 RPL6 RPLP2 RPS17 RPS28 TLCD2 TMSB4X VIM XPNPEP3

Column: 13073_2021_888_MOESM2_ESM.xlsx-single-cell_classifier-Unnamed_7
Genes (16): AQP4 ATP1A2 CLDN10 FXYD1 GABRB1 GJA1 GJB6 NTRK2 NTSR2 PPP1R1B PRODH RANBP3L RYR3 SLC4A4 TPD52L1 WIF1

Column: 13073_2021_888_MOESM2_ESM.xlsx-single-cell_classifier-Unnamed_8
Genes (24): B2M COX16 EEF1A1 HEBP1 HNF4G PTMA RANBP17 RPL10A RPL11 RPL13 RPL28 RPL3 RPL32 RPL34 RPL7 RPLP0 RPS12 RPS14 RPS16 RPS18 RPS20 RPS28 RPS5 TPT1

Column: 13073_2021_888_MOESM2_ESM.xlsx-single-cell_classifier-Unnamed_9
Genes (15): DCT ETV4 GPR143 IGSF3 MIF MITF MLANA MLPH PAX3 PMEL ROPN1B ST3GAL4 ST6GALNAC2 TFAP2A TYR

Column: 13073_2021_888_MOESM2_ESM.xlsx-single-cell_classifier-Unnamed_10
Genes (20): ACTB CD53 CORO1A CPE F11R GATM HTRA1 LAPTM5 LCP1 LSP1 MACF1 MT3 PTPRC RAB31 S1PR1 SCD5 SYNE1 TCF4 TMSB4X ZFP36

Column: 13073_2021_888_MOESM2_ESM.xlsx-single-cell_classifier-Unnamed_11
Genes (15): AIF1 C3AR1 CD14 CD163 CD4 CSF1R FCGR1A HCK IGSF6 LILRB2 LST1 MNDA MSR1 S100A9 SERPINA1

Column: 13073_2021_888_MOESM2_ESM.xlsx-single-cell_classifier-Unnamed_12
Genes (19): CALD1 CNN3 CRYAB CTTN GPM6B IGFBP7 ITGB8 MARCKSL1 NFIB PLEKHB1 PON2 S100A16 S100B SBNO1 SERPINE2 SPARC SPARCL1 TIMP3 TJP1

Column: 13073_2021_888_MOESM2_ESM.xlsx-single-cell_classifier-Unnamed_13
Genes (17): ADCY4 CALCRL CD34 CDH5 CLEC14A ECSCR EGFL7 ERG ESAM HYAL2 MYCT1 PLVAP RAMP2 ROBO4 TIE1 TM4SF1 VWF

Column: 13073_2021_888_MOESM2_ESM.xlsx-single-cell_classifier-Unnamed_14
Genes (21): ALDOC BCAN CD44 CELF2 CPE FEZ1 GPM6B LDHB LGALS3BP LRP1 MT3 PCDH9 PTN PTPRC PTPRZ1 S100B SLC1A3 SPEN TKT TUBB2B ZEB2

Column: 13073_2021_888_MOESM2_ESM.xlsx-single-cell_classifier-Unnamed_15
Genes (14): CD248 COL1A2 COL3A1 COL6A2 DCN DPT ISLR LUM MXRA8 MYL9 OLFML3 PCOLCE PDGFRB PODN

Column: 13073_2021_888_MOESM2_ESM.xlsx-single-cell_classifier-Unnamed_16
Genes (20): ALDOC CALM1 CD53 DDX5 FOS FYN GATM GPM6A GPM6B HNRNPAB INPP5D LAPTM5 MARCKSL1 MEAF6 MT3 MTDH PDE4B PREX1 SYT11 TSPAN7

Column: 13073_2021_888_MOESM2_ESM.xlsx-single-cell_classifier-Unnamed_17
Genes (16): BCL11B CD2 CD28 CD3D CD3E CD3G CD5 CD6 ICOS IL7R INPP4B ITK LCK LIME1 UBASH3A ZAP70

Column: 13073_2021_888_MOESM2_ESM.xlsx-single-cell_classifier-Unnamed_18
Genes (17): APLP2 CCDC88A CD63 CD9 CST3 CTNNA1 DBI DPYSL2 GLUL GSN GSTP1 HSPB1 IFITM3 PDLIM2 RAC1 SPARC TSPAN3

Column: 13073_2021_888_MOESM2_ESM.xlsx-single-cell_classifier-Unnamed_19
Genes (16): CCL4 CCL5 CD247 CD7 CST7 CTSW GZMA IL2RB KLRB1 KLRC4 KLRD1 KLRF1 KLRK1 NKG7 PRF1 SH2D1B

Column: 13073_2021_888_MOESM2_ESM.xlsx-single-cell_classifier-Unnamed_20
Genes (19): ANXA5 APLP2 CALM2 CCDC88A CD9 CNP CST3 FTH1 GLUL LRP1 MARCKS PEA15 PEBP1 PRDX1 PSAP RAC1 SOD1 SUB1 TSPAN3

Column: 13073_2021_888_MOESM2_ESM.xlsx-single-cell_classifier-Unnamed_21
Genes (15): ADAM28 BANK1 BCL11A BLK CD19 CD22 CD79A CD79B FCRLA IGLL5 MS4A1 NCF1 NIBAN3 PAX5 POU2F2

Column: 13073_2021_888_MOESM2_ESM.xlsx-single-cell_classifier-Unnamed_22
Genes (19): ANXA5 BSG CD59 CD63 CD9 CNP CST3 CTSD GLUL GSN HSPB1 ID2 IFITM3 LGALS3BP RBBP4 RHEB S100B SRI TIMP1
